Paper: PMC9805802
Gene lists read by software from the paper's tables and supplementary files (Rummagene). Names were converted to human gene symbols, whatever the organism studied; row order is not kept.

Column: v1.xml-Extended_Data_Table_1-Gene_Symbol
Genes (10): CUL1, GRIN2A, GRIA3, TRIO, SP4, SETD1A, XPO7, RB1CC1, CACNA1G, HERC1
